Paper: PMC9809309
Gene lists read by software from the paper's tables and supplementary files (Rummagene). Names were converted to human gene symbols, whatever the organism studied; row order is not kept.

Column: jcav13p3674.nxml--Sponged_microRNA
Caption: Since circHIPK**3**  The downstream signal pathways of circHIPK3NUPR1YAP1unknownSTAT3IGF1REGFRYY1AKT3HMGB1RAB23
Genes (20): ABCC4 AKT1 AKT3 BDNF CCND2 FGF2 HK2 HMGB1 IGF1 KIF2A MCL1 MTDH NRP1 NUPR1 PDK2 RNF11 STAT3 WEE1 ZEB2 ZIC5

Column: jcav13p3674.nxml--Target_genes
Caption: Since circHIPK**3**  The downstream signal pathways of circHIPK3NUPR1YAP1unknownSTAT3IGF1REGFRYY1AKT3HMGB1RAB23
Genes (9): AKT3 EGFR HMGB1 IGF1R NUPR1 RAB23 STAT3 YAP1 YY1
